Paper: PMC9576593
Source: Rummagene, which extracts columns of genes from supplementary tables. Genes are given as human symbols even where the study used another organism, and not in the table's order.

Column: 41417_2022_460_MOESM5_ESM.xlsx-Sheet1-Unnamed_1
Caption: using the miRWalk2.0 tool [29]. The 220 predicted targets were then crossed with the **1**  Table S1 Supplementary Information
Genes (112): ADA2, AIRE, ALPG, ALPP, ANP32A, ARHGDIB, ARL13B, ATG10, BCLAF1, BEX1, BIRC3, BLZF1, CCDC125, CCR6, CDC27, CES2, CFAP74, CIAO1, CILK1, COL20A1, CRCP, CREB1, CTHRC1, CTR9, CXCL1, DENND11, DZANK1, EID2B, EXOG, FBXW7, FKBP14, GARRE1, GDF11, GET3, GTPBP8, HMGB1, HNRNPUL1, HPS5, HSP90AA1, HYCC2, IL10, IL17RD, IL18, INIP, KCNH6, LEP, LILRB1, LRR1, LSM6, MAP3K20, MBLAC2, MCM8, MCMDC2, MECR, MED6, METTL2A, MRI1, MYH10, MYPOP, N4BP2, NCDN, NEDD8, NLRP8, NSL1, OCIAD1, PAK1IP1, PAK2, PALM2AKAP2, PATE2, PDE4C, PNPT1, PNRC2, POFUT1, POLR3G, PPA2, PPFIBP1, PPIB, PPP1R12B, PTGR2, PTMA, RBM14, RHBDL2, RIBC1, RPL10, RTN3, SLC16A12, SMARCD2, SMIM30, SPTLC1, SRPX, STRIP2, SUMO2, TMEM156, TMEM267, TNFRSF9, TPRKB, TSN, TYW1B, UBE2J2, UGGT1, USP49, VPS41, WDR33, WDR74, WTAP, ZC3H7A, ZNF14, ZNF430, ZNF557, ZNF674, ZNF738, ZNF860
